Paper: PMC2650000
Gene lists read by software from the paper's tables and supplementary files (Rummagene). Names were converted to human gene symbols, whatever the organism studied; row order is not kept.

Column: v1.xml-Table_1-Gene
Genes (14): C3 CCL2 CCL20 CCL5 CCL7 CXCL1 CXCL2 IL15RA IL1A IL1B IL1R2 IL1RN IL6 TNF
